Gene lists read by software from the paper's tables and supplementary files (Rummagene). Names were converted to human gene symbols, whatever the organism studied; row order is not kept.

Genes (359): MPHOSPH8, TEX264, APLP2, TOMM7, SBSN, HLA-DPA1, PRF1, DSP, COMP, AKR1C3, FBP1, SRSF6, NCBP2, TMLHE, TF, ATP6V0D2, ATPAF2, MYH14, FABP4, STAT1, TLR2, NDRG4, TFPI, LPCAT2, CST3, SLC39A8, NUCLEOLIN, MFGE8, AHSG, PDK3, PTMS, GC, CLEC4A, MFAP1, DCD, SLC2A13, COX7C, MTR, OXCT1, TMEM119, RPL29, LYRM2, FCGR3A, F10, FCGR1A, NOP56, STARD7, COX7B, KYNU, SLC1A3, MAP1A, LTF, FGB, CTSK, CD300A, ANKRD50, BTD, CLU, SRSF2, CCDC61, SIPA1L2, SPTA1, SCAMP2, CSPG4, PIP4K2B, COX18, H2AX, ANTKMT, CACTIN, PDE8A, CD5L, BDH1, CHGA, KPRP, SLC4A1, C19orf53, STOM, XTBD1, CD44, CYP2S1, SLC5A3, HMGB1, TMPO, MPC1, PLS3, HIVEP3, RPL24, HNRNPA3, PHF2, MTIF2, H2BC14, LILRB4, GTPBP3, VWA5A, TNFRSF10A, PRXL2A, APCS, HYAL1, SERAC1, UQCRH, ZNF768, APOC2, PET117, TAPBP, ITIH2, TLN2, FHL2, FPGS, PIK3AP1, RRP15, EMC4, ATP5ME, HMGN4, DEFA3, MX1, CA2, DEPTOR, MRPL53, SPCS1, CA1, SLC39A7, IDH2, HSPB1, ZBTB1, PROS1, POU2F1, ITIH4, LUC7L3, CYP1B1, HLA-B, UCHL1, ACAT1, METTL2B, SLC27A3, ME1, IRAK2, ALOX5AP, GNG2, NLRX1, MRPL12, HSPA9, ACADSB, C5AR1, FBXO3, HIGD2A, H2AC21, SLC16A7, WDR41, PTMA, CD14, MLXIP, CKB, ANXA13, VTN, ZNF22, SERF2, CD58, ITGAL, SASH1, DPP4, LPL, HBG1, NDUFB8, ALB, CAV1, AHNAK2, CALML5, ATP6V1G1, PLAUR, ACSS1, BCLAF1, DNAJA4, CFH, C4BPB, WDR55, IL1R2, SERPINA1, SNUPN, ZNF148, CHCHD3, TRA2B, C1QA, HLA-DRB1, HLA-C, FGA, RPL13, FABP3, H2BC26, TCOF1, GABARAPL1, MACROH2A2, MCEE, RNPS1, GNS, CEP350, SPTB, TRAP1, C11orf58, AFP, CPM, SLC25A4, CD151, GNL2, SLC7A5, RNASET2, PLG, SUOX, ITGAM, TFEC, ERGIC1, SIGLEC10, ANK1, SETX, CASP14, H1-0, TUBGCP2, HTRA1, F2, CSTB, APOH, OXR1, FBXO6, FTL, S100A10, UPP1, ZNF512, DDX54, LIMD2, PRKAB1, HMGA1, H2AC7, RFTN2, ACP5, ITGB2, APP, PLSCR3, NSA2, CDYL, GGT1, NUCKS1, SLC37A2, DBI, NHERF2, NDRG2, PHF23, BLTP3A, ARF5, LIPA, CMC1, CHI3L1, MRPL40, BCKDHA, BCAT1, HMGN2, LPA, HDAC1, PPBP, ARRDC1, TMT1A, HMGB2, TOMM20, CDC123, SRSF4, H1-3, THBS1, AKR1B1, MRPL52, H1-10, HLA-DRB5, HLA-DRA, FKBP11, CD82, YTHDC1, HMGN1, GZMH, PPIC, TMCO1, SLC43A3, ALCAM, APOBEC3C, PPL, TATDN3, AKR1C1, PAK4, C4BPA, FIZ1, ERI3, RPL26L1, FUCA1, HRNR, HSCB, ITIH3, TMED8, SPARC, IFIT3, MRC1, ARGLU1, GNG5, FLG2, H1-2, PVR, CD8A, SDR39U1, ITGA6, GNA11, SRSF5, PLD3, MGST1, FN1, PF4, CHCHD5, NCDN, CALCR, GLDN, MGST3, GSPT2, HBD, GBP5, PHLDA3, GZMA, OTUD7B, COA4, FBP2, PITPNM1, SRSF7, LAT, RPL26, MRC2, POTEJ, RNASE6, DHTKD1, PHPT1, UBE2G2, RAB7B, SIGLEC9, FGG, TMSB10, MSR1, CLEC5A, ALOX5, SSR3, GPX7, FGL2, EHMT2, L2HGDH, CD74, THBS4, HLA-DRB4, RABGAP1L, CHEK2, RGCC, MYLK, APOC3, IGHMBP2, HLA-A, HP, CDK4, HBB, BLOC1S4
Column: sj-xlsx-5-tab-10.1177_1759720X211006966.xlsx-DEPs-Score_Unique-Gene_Symbol
Caption: sj-xlsx-5-tab-10.1177_1759720X211006966 – Supplemental material for Serum-derived extracellular vesicles inhibit osteoclastogenesis in active-phase patients with SAPHO syndrome  Click here for additional data file

Genes (1449): RPS25, TRIP10, RAB6B, ZYX, IGF2R, RAB5C, MMP2, ANP32E, RAB6A, ARHGAP1, RIC8A, DNAJB4, VTI1B, OAF, CNN2, CETP, RECK, MAN2A1, TRIM3, GYPA, FBLN2, PDCD6, DCN, ALDH1A1, UBAC1, DDB1, SIRPA, FABP5, CD109, ANP32A, CSTB, CELA2A, FGG, PTPRA, EHD1, MLC1, APOC2, CFHR5, MGAT1, BMP1, GDI1, HNRNPC, ALB, CLIC4, PSAP, ARPC2, ITGA1, MYO1C, TPP2, MMRN1, SPARC, UBE2H, P4HB, DDX55, PLXNB3, ECE1, KRT15, ADCY6, DYNLL2, GGH, MYL3, TUBA4A, ARPC4, GRB2, SLC11A2, PPP6R3, YWHAE, FLOT1, RABL6, NCKAP1L, SSRP1, MBL2, PRDX6, CDH1, SERPINE1, CFD, CFI, CALU, CLIC6, SPSB4, TSPAN15, UBE2O, CFH, PGRMC1, NHERF2, ITGB2, MUC17, RAB7A, PRKCB, GAPDH, SLC7A5, MINPP1, SHANK3, RPL17, CFHR4, NACA, CD226, LRP1, PFDN6, GC, EIF4A1, APOH, LAMP1, LNPEP, GALC, TTR, YWHAG, SCAMP3, INHBE, GAPVD1, YWHAZ, LAT, FTCD, RHOF, RPS8, SERPINA7, SNAP23, MYH9, CALD1, PCOLCE, PSTPIP2, OLFM1, ATP8A1, PGM1, TUBB4B, CYFIP1, DSTN, SYN1, DUSP3, ADH4, LTA4H, TAOK3, LDHA, CFB, RPL28, CD151, HYAL2, GPRC5C, CTNNA1, KRT9, WDR5, DOCK9, VWF, MUC19, RAB8B, ALOX5AP, ZDHHC2, ESD, EPS15L1, EEF2, ECM1, CORO1C, PGLYRP2, HTATSF1, S100P, CFHR1, COL6A1, BPI, SEPTIN5, EPS15, CCDC141, RBM39, S100A11, SLC38A5, CDH5, RAP1B, APCS, C8A, RAB13, A1BG, ACE, RASAL3, PARK7, DDAH2, UBR4, CYBA, EPB41L2, PSMA7, GLRX, IQGAP1, CD59, SCAMP2, RABEP1, ANXA3, RPL7, PA2G4, TTYH3, EHD3, ACTR2, GSTO1, SRSF8, PLS3, SH3BGRL3, STIM1, VIM, RPL15, RAP2C, ENG, RPL22, LPL, RPL34, RPS7, LMAN2, EPB41, RETN, KALRN, CLU, UBASH3B, ADAM15, FCRL5, PLVAP, HPR, MRC1, B2M, EVA1B, APOF, LOXL3, ECM2, SEC23B, AFM, WDR44, CD44, HLA-A, DNAJC5, UGP2, WAS, TSPAN18, LHFPL6, CD163, SPTB, C4BPB, FN1, ESAM, CTSD, PLXNB2, YARS1, SLC12A7, ST6GALNAC1, S100A6, RPL7A, HSD17B11, IL1RAP, GOLM1, IGSF8, PTGES3, SBSN, ALDOA, DBH, TKT, INHBC, KRT2, CRTAC1, ITIH3, APOB, SIGLEC9, RAC1, TM4SF1, BCAP31, PDCD10, EEF1A2, GART, APOA1, CYB5R3, RPL4, KAT2B, HBB, TYK2, PTPRB, THBS4, PSMB1, TGOLN2, CD37, RTN3, SLC40A1, ADH1C, SKP1, AMBP, GNG12, MME, CAPZB, CYBB, PTGDS, ARPC5, FRMPD1, C7, HUWE1, CHMP4B, FMNL1, AK5, GRN, ATP2A2, MASP2, ELANE, PDIA3, FAS, MPP1, GALNT7, TPM4, EFNB1, CR1, TM9SF2, RPL6, KLKB1, ADH5, RPL8, SLC12A6, PITPNB, BST2, TGFBI, PIP4P2, CRISP3, LY6G6F, TGM2, ENPP2, PEPD, RDX, KNG1, H1-10, MEGF8, TFRC, C2, RAB18, DBNL, VPS18, PTPRC, RPN1, GSN, TSPAN32, AQP1, VCAM1, ANG, RPS9, FKBP3, SRGN, FZD5, C14orf180, TGM4, SMIM5, SELPLG, BPGM, EZR, SYK, PCOLCE2, CHMP5, PEBP1, TFPI, HYOU1, PRDX5, CYP4F2, CYBRD1, SPTA1, STX8, PDLIM1, LCP1, ELMO1, BLVRB, PRAM1, REEP5, BGN, VAMP3, SERPING1, GALNT2, EIF3L, FREM3, F2, FUCA2, CTSS, ATP2C1, MASTL, NCSTN, FCGR2A, C1RL, ADAMTS13, SLC45A1, BRK1, CES1, ITIH4, MARCHF8, SLC1A5, GP5, GNAZ, BST1, LYZ, DPP4, JAK1, TFG, RPL13A, CD99, USP15, COMT, FLOT2, TLN1, BCHE, EPHX1, ATP6V1B2, C1QC, GRK6, C5, VNN1, SCARB1, SDC4, H1-4, RAB21, ACTB, STK4, ASL, HYAL1, VAPA, JAM3, RPL30, PNP, PSMA2, DPYSL2, VTA1, PRPF40A, PLOD1, CD14, SRSF7, KRT6B, UBE2N, VAT1, HSPB1, UGGT1, SERPINB6, SMOC1, P2RY12, ARL6IP5, CD69, THAP5, TXN, BANF1, STIP1, CEACAM1, NUMA1, FGR, ARHGDIA, TAT, ITGB1, LPIN2, SRC, CNPY3, TJP2, NDUFAF5, TIMP3, RAB32, ITGB3, CTSA, FGB, BRI3, MGP, LOC102724971, H2AZ1, TRIM58, DNM1, CLTB, OIT3, CD58, KRIT1, PTPN11, GDI2, SAR1B, RPL18, VTI1A, RPS27A, VASP, APMAP, ASS1, YWHAB, RP2, F5, BDNF, MCAM, PSMD9, PDIA5, MARCKSL1, SLC14A1, CLCA1, ACTBL2, STAM, AP1B1, STXBP3, CCRL2, SLC29A1, PDGFA, SDC1, RAB35, SLCO2A1, CD81, TGFB1, GNB1, PPP1CC, CRISPLD2, RAB2B, WBP2, BTD, FETUB, KIAA0513, CD40LG, ITM2B, GALNT3, MOB1B, HCK, ENPP4, RASGRP2, INPP5A, SCAMP1, MGLL, MASP1, C9, RPL13, LILRB1, MLEC, CDC37, PTX3, RPL26, LCAT, PLBD1, KRT14, TXNDC5, RYR2, OSTF1, HPSE, DMBT1, SUB1, F7, GALNT6, SMIM1, NPM1, IGLL1, ITGAV, MARCKS, ATIC, EIF1AY, FGL2, TMEM63B, APOA4, MICAL3, MAPKAPK3, RAB5B, ATP6V0A2, RHOA, SLC2A2, COLEC10, BRMS1, GOLIM4, UBE2L3, PODXL, RPL10, HLA-DRA, ARG1, EIF5, FGFR1, SND1, ESYT1, BASP1, QSOX2, ASPN, ALOX12, PRSS1, PSMB10, PGD, BIN2, PLXND1, STK24, LAMP2, CXCL12, ABCB6, RAB27B, VPS28, PARVB, TIMP1, GANAB, FCER1G, CAND1, RAD23A, TUBB, MSN, PSMA3, SPP1, ADD3, MYH7, IL17RA, AKAP9, PRKAR1A, GPC5, RPN2, ATP6V1E1, PKM, CLIC1, ST13, FBLN5, ARF3, CAMP, ARSL, ITLN1, RAB10, DERA, RFTN1, SNCA, STX7, EPX, TSPAN4, DEK, APLP1, GNAI3, FAM184A, PON3, DCD, DIAPH1, PKHD1L1, VAMP7, CPN2, SERPINA10, CD9, ACLY, ATP11B, ZMPSTE24, CLEC3B, PZP, ADRA2A, SERPINF1, CAP1, PIN1, PIGR, CD53, SNX3, SPTBN1, SLC7A1, SERPINA1, KCMF1, HSPG2, KRT33B, STX6, SMARCC2, MVP, HSPA8, CD47, APOA2, SLC38A10, MIF, CPNE1, MGAT3, HEG1, GLCE, CNP, ROBO4, CCT7, NHERF1, PRKACA, F13A1, BROX, ALAD, POTEJ, MUC2, C8G, PLXNA4, VPS4A, CD8A, ANXA4, MUC3A, ENO1, FHAD1, LIMS1, CAPNS1, HSD17B4, SLC16A1, MACROH2A1, FST, SELP, EIF3M, TPI1, UBA5, C1R, RAB11B, PYGL, CNDP1, GABARAP, MNAT1, ARHGAP18, SRSF5, YWHAH, ICAM3, IQGAP2, FERMT3, CILP, APOL1, WDFY1, FABP1, MTSS1, KRT1, CD2AP, ARL8B, COL4A2, PAPLN, PPP1R12A, GNG2, APOA5, AGRN, ART4, SRI, CTSG, CFHR2, PEF1, EIF5A, MS4A1, EMILIN1, MYL6, RAB1A, CYP2C8, EHD4, KRT10, FSTL1, S100A4, NT5E, OSTM1, LAMC1, ARF4, ANO10, MYO1G, EIF3A, SKAP2, C8B, SERPINE2, SLC6A6, PGLYRP1, SLC2A4, TMED2, APOC1, LPA, PSMB8, F10, ACTR3, CLEC1B, PTPRCAP, PLSCR3, TBXAS1, TSPAN33, APP, ATP1B2, GNPTG, CTTN, KRT13, VPS35, TPM3, LBP, EIF3F, STOM, BHMT, ANXA11, CCL5, SACM1L, TMEM9, ANKRD44, SRSF4, GNGT1, BAIAP2, KCNAB2, IGF1, LUC7L2, EVI2B, NIF3L1, PPP2R1A, ACBD3, GSS, TMEM106B, PIK3CG, HMBS, ADAMTS5, PI4K2A, KRT81, ECSCR, NRGN, WARS1, S100A9, AP3M1, SYNCRIP, CD177, DMP1, ST3GAL6, MAPRE1, HGS, SLPI, DNAJB1, PIP4K2A, TNFSF13, NUCLEOLIN, ATP6V1A, CAPZA2, RPS5, TOP2B, TMEM63A, LST1, TBC1D10B, NCKAP1, STEAP3, ITGAM, PPIA, EHBP1L1, SLC43A3, CA1, P2RX1, TAOK1, SNRNP200, BAIAP2L1, PTGFRN, IGFBP4, LTBP3, GPRC5B, MFGE8, TUBB1, PARP4, SULF2, PDCD6IP, PAICS, CNDP2, MAN1A1, CPNE3, STXBP2, GPX3, MON1B, CDKN2AIP, PLIN4, ITGAL, CD209, CFL1, MINK1, EPS8, CLIP1, MMP9, GYS1, TES, CSK, CP, AMDHD2, GYG1, GLIPR2, EIF2S1, UNC13D, HSP90AB1, SERPINF2, GPX1, KCNN4, SDCBP, LDHB, TUBA1A, DOK2, LGALS1, TNXB, GABARAPL2, PYGB, PDLIM5, MNDA, CRISPLD1, LCN2, ANK1, TAGLN2, ACIN1, PDIA4, ACTC1, TBCA, RALBP1, ACTN1, NAPA, PFN1, OLA1, SEMA7A, ITIH2, RNF11, SPTAN1, KRAS, BCAM, FN3K, TSPAN14, PLXDC2, SLC30A1, ANXA2, VCP, ZNF648, GMPR, GALNS, BID, GP1BA, ATP1A1, COL1A1, EIF5B, LTBP1, RPL23A, KPRP, AP2M1, PSMB6, SLK, KRT35, AP3B1, F12, RRAS, LYN, FHL1, ABCC4, SRSF3, PRDX2, SLC44A2, SAA1, KCNK6, KCTD12, XRCC6, SSR4, PLP2, RGS10, HSD11B1, FHOD1, GNB2, RAP2B, VAPB, MYLK, C6, ALDH16A1, HP1BP3, LRP10, F8, RAB4A, ALPL, HEBP1, PLEKHO2, PPP2CB, COL6A3, RPL32, VCAN, SRRT, GTF3C3, PRDX1, RAB22A, RHCE, PLCB3, APLP2, CFHR3, DPYSL5, PCYOX1, TRAPPC14, CAPN2, LAMA2, HLA-B, SPRYD7, TRA2B, RNASE4, TREML1, AKAP12, ANO6, PRKCSH, APOD, PF4, IGFALS, LHFPL2, CHGB, ATP2A3, CKAP5, QSOX1, TALDO1, NID1, USP47, GNG5, RANBP10, PCSK6, MPO, OVGP1, EIF4H, ENDOD1, PNKD, SERPINB1, SSR1, ITGA2, HSPA5, EIF2S3, COTL1, PPBP, ORM2, RSU1, PRKCD, HABP2, PECAM1, DNAJB11, C1QB, TMED10, NIBAN2, RTF1, S100A12, ORM1, TF, CSRP1, SRSF1, ADH1B, CFP, UACA, AHSG, ATRN, ASAP1, RHOG, RPLP2, G6PD, AP2A1, ICAM2, PTPN18, RAB14, COLEC11, CST3, CAPZA1, HSPA4, BMP10, CA4, CCT8, KIF20B, RAB37, RPS6, CYTH3, BLMH, BRD4, TCP1, REEP6, PTPRJ, ADAM10, B4GALT1, SVEP1, GCA, RAB1B, SPP2, CRNN, PSMB2, TMOD3, CHMP2A, GPLD1, SPARCL1, CPNE2, MYO1F, ANGPT1, CDC42BPB, SUPT16H, YWHAQ, TSPAN9, CLCN3, ITIH1, SUSD3, TRPC6, FKBP15, LGALS3BP, PRIM2, CDC50A, CLTC, GBA1, SLC75A1, CAPN1, SRPX, STX4, M6PR, EMILIN2, C1QTNF3, CASS4, HMGB2, ATP2B4, AXL, EIF3CL, TMC6, CD36, CALR, GPC6, CYRIB, PFKP, EIF3I, CBX5, RAN, BTK, PTGS1, ZZEF1, PON1, APOM, B3GNT2, NDNF, SERPIND1, LAMA4, FBLN1, CD34, PTTG1IP, HSP90B1, ANGPTL6, PSME1, GSPT2, MOB3C, CD46, F11R, PSMB9, EPB42, LAMB1, IGFBP5, ANPEP, NRP1, CDH13, CCN2, A2M, RPL19, DOK1, SYTL4, PLSCR1, HPX, TMEM175, H2BC11, HPCAL1, TSPAN2, CTSC, ACTN4, WDR1, NEFL, AHSP, LTF, CCT4, CHAD, LAMTOR1, ARAP1, KRT5, LRRC32, AP3D1, FCGBP, HBE1, GNA11, DNAJB2, HECTD3, RBP7, FBN1, EXTL2, PCMT1, PEAR1, SVIP, PAEP, SERPINA6, NAP1L4, GSTA1, SLC9A6, NCK2, GNAI2, RBP4, CD38, CCT2, FTL, RAP1GAP2, DYNLL1, DDX1, TOLLIP, BSG, CDC42, PML, GPC1, RHEB, RALB, CTNNB1, KEL, RAD23B, MPL, EIF3B, TMSB4X, HP, PSMB4, ZNF862, NBEAL2, CAMK2B, VTN, GPI, PTPN23, SAA4, UNC5B, MST1, CD55, SERPINA3, SUMO3, CD63, FBXL20, PKP3, DNM2, HBD, PROC, COL4A1, SLC2A3, FGL1, PROS1, BTNL9, ARPC5L, MT1G, H1-0, SLC6A4, CLDN5, C3, DAAM1, EFEMP1, C1S, DNAJC7, CLSTN1, TNFAIP8, RARS1, ROCK2, IST1, PSMA5, DYSF, IGF2, DDT, FGA, PGK1, ITGA2B, FCGR3A, H2BC12, F9, CD72, NUCB1, ALDOC, SLC16A3, HTRA1, TESC, CRP, CCT6A, DNAJB6, NUCKS1, EEF1B2, ATP6V0D1, AHCYL1, DCTN2, CORO1A, ITGA6, C4BPA, PLA2G2A, STX12, PRP4K, ANP32B, PROZ, CCT3, LCK, LPCAT2, HRG, VNN2, CCN5, WIPF1, GAS6, SLC43A1, PDLIM7, POSTN, LUM, ARPC3, ST6GAL1, FSCN1, COL1A2, LRG1, PLTP, MARCO, FCGR3B, PRG4, PSMB3, PFKL, RARRES2, FAM151A, FABP4, ITGA4, F13B, THBS1, SLC2A1, DAG1, RASA3, ABI1, COL6A2, IGFBP1, KIF2A, SLC6A1, GNAQ, NOTCH4, IGFBP3, ARRB1, TNC, LGALS3, MYO18A, NAP1L1, PDIA6, SCFD1, THRAP3, TWF2, LMAN1, PCDH1, PSMA1, NIPBL, EIF3E, ATP7A, INF2, NSF, JMJD6, PPIB, SRRM1, UBA1, DCXR, CRKL, RPS3A, KRT31, CYSTM1, SRSF6, HBG1, SIGLEC5, CLTA, CRLF3, CANX, STX11, WNK1, LGALSL, ILK, F11, TOM1L2, RAP1A, EIF3D, RPL3, LAMTOR2, FTH1, SLC44A1, CYB5A, GMFG, HLA-DRB1, ERP44, GNA13, FCN3, CHL1, PTPN6, VCL, REPS2, AZGP1, SUSD1, WASF2, PXDN, MTHFD1, GSTP1, APRT, PDGFB, FCN1, ATP1B3, GNAS, EIF3H, ITGA5, ARHGDIB, COMP, IGFBP2, H1-5, CERT1, SERPINC1, VAMP8, PF4V1, IL6R, PSMB7, ADAM17, C1QA, CA2, GSR, CHMP1B, PI16, REPS1, RPL14, GTPBP2, ANGPTL3, LMTK2, MAPRE2, HSP90AA1, CCL14, CD82, GGT5, GP9, SLC6A9, NAPG, ICAM1, RPLP0, RNASE3, DSP, SRRM2, MANF, SOD1, SERPINA4, ADAM8, PCBP1, GGT1, CD5, CLIC2, CORO1B, ADIPOQ, LMBRD2, UBA7, CAT, VPS45, PLG, NEDD4L, ALDOB, MIA3, HGFAC, GOLGA7, HMGB1, ITGAX, PSMA4, APOE, HLA-C, CAST, PRG2, AHNAK, EFTUD2, FCN2, RGCC, TIMP2, RHBDF2, RBM17, USP9X, ERMAP, OLFM4, ANXA7, CD5L, ANXA5, MYCT1, C9orf50, ADD1, CPN1, AGT, ARPC1B, HMCN2, AOC3, PCF11, MGAM, FLNA, SOD3, SHBG, APOC3, ADAMTSL4, IVL, PLEK, VPS16, PSMA6, TSKU, S100A8, FYN, COL18A1, ATP6V0A1, SERPINA5, CIB1, RELN, SLC4A1, CPB2, SLC3A2, TMEM87B, LASP1, ANXA1, S100A10, GYPC, BCLAF1, YES1, CALHM5, ANXA6, NID2
Column: sj-xlsx-3-tab-10.1177_1759720X211006966.xlsx-Total_Proteins-Gene_Symbol
Caption: sj-xlsx-3-tab-10.1177_1759720X211006966 – Supplemental material for Serum-derived extracellular vesicles inhibit osteoclastogenesis in active-phase patients with SAPHO syndrome  Click here for additional data file

Genes (719): HPR, BTD, CCN2, TALDO1, HABP2, ARHGDIA, SLC2A3, EIF3B, APOH, SHBG, YWHAB, KLKB1, HBG1, RAB5B, CETP, EPB41L2, RHOA, GP9, DBH, PSMA6, ANPEP, SUB1, PON1, PARK7, VAMP7, CLSTN1, H1-4, APLP1, SLC2A1, C7, S100A6, ALDH16A1, TPP2, NHERF1, TFG, AP1B1, GYPA, TSPAN14, PRDX2, CD81, TPM3, MVP, RASA3, PCOLCE, VTN, YWHAG, C8A, ANXA3, SLC7A5, CLEC3B, H1-0, RAB11B, NCKAP1L, GALNT7, ARPC2, CCT2, MST1, ANXA1, RPLP0, F11, SERPINF1, ITLN1, ITGA4, C1S, FGA, C4BPA, RAB8B, CRISPLD2, SAR1B, F8, CLTC, RAB6A, YWHAE, FYN, TKT, CLIC1, ANP32A, THBS4, F9, GNAQ, SPTB, KRT2, PGLYRP2, QSOX1, AHCYL1, FGB, ANGPT1, S100A8, C8B, CP, APOB, MASP2, PDIA4, BGN, CAT, LY6G6F, CHMP5, PDCD6, RAP2B, ITGA2B, NRP1, LTBP1, MSN, STX11, LPL, NAPA, SLC1A5, CDC50A, LNPEP, SERPINC1, LCAT, MYCT1, S100A12, PLS3, KEL, HPX, ALDOB, P2RX1, SPTAN1, ATP1A1, HLA-DRA, SPTA1, CORO1C, ADIPOQ, PF4, SOD1, RPS8, PLTP, LGALS3, HSP90AA1, HPSE, RAP1A, SERPINA3, SLC38A10, RAB7A, MMP2, PEF1, C1QB, ANXA11, DNAJB11, CNDP2, ABI1, PTPRJ, LUM, FCGR2A, RAB37, ACLY, SCAMP2, EIF3CL, PLSCR1, MAN1A1, F12, USP15, COLEC11, ORM2, RAB5C, HMGB2, SLPI, EMILIN1, PCSK6, PDIA6, APMAP, GNA13, CRP, FBLN2, MYH9, CLIC4, FHL1, PKHD1L1, FABP4, PTPRB, C8G, BLVRB, HMCN2, C6, STK24, OIT3, ARHGDIB, GNAS, VCP, NAP1L1, FSTL1, GALC, TTR, UBE2O, BPI, DEK, GYS1, MARCKS, F11R, MIA3, GLIPR2, NUCB1, TAOK1, SERPINA5, ECE1, FABP5, ALAD, SERPINB1, AXL, ESAM, TMSB4X, LRP1, RNASE3, CAPZA1, PNP, LAMP2, TUBA1A, MNDA, THBS1, GSN, SERPING1, MGAT3, TAGLN2, YES1, RALB, DPP4, ENO1, CR1, SLC3A2, INHBC, PARVB, CD40LG, ANO6, KRAS, PSMA7, PODXL, PTGES3, CFHR3, PSMA1, ELANE, TLN1, HSPB1, AP2A1, CAMP, DIAPH1, IQGAP1, ITGB3, ALDOA, RAB2B, F2, FAS, GCA, CTTN, HEG1, ACTN1, TSPAN15, KNG1, AHSG, ITIH3, COL1A2, PRDX5, GPX1, ACTR2, SOD3, WDR1, MBL2, FLOT2, LMAN2, LCP1, PIP4P2, APOA5, FGL1, HBD, CRTAC1, MASP1, SH3BGRL3, PGD, CAPN1, STOM, IGF2R, MMP9, DCD, PGK1, SDC4, MAN2A1, ASPN, F13B, ILK, RAB21, CD59, GMFG, GAS6, GSTO1, COTL1, RRAS, PF4V1, SLC44A1, UNC13D, CAPZA2, C3, PSMA4, CPNE3, PARP4, CFHR5, LIMS1, CFL1, FGG, LRG1, SPP1, IGFALS, GNB2, BASP1, FHOD1, PROS1, MGP, PLG, STX4, TRPC6, AP3B1, HSPG2, AGT, FCGBP, ITGB2, HSP90B1, MRC1, TPM4, ANXA2, GPC6, PEPD, CA2, FERMT3, GC, CTSG, CPN1, IGSF8, FETUB, AP3D1, PRKAR1A, KRT1, GPI, ABCB6, HSPA5, F10, NAPG, CYBB, PLEK, ATP2A3, COL18A1, GYPC, ZYX, CD37, ITGB1, APOM, EFEMP1, SPP2, ECM1, RPL7A, LPA, EIF3A, MAPRE2, STX7, CFHR1, DBNL, SKAP2, TIMP3, A1BG, RPL6, LGALSL, CD151, CST3, UBA1, ANXA5, PIGR, CYFIP1, COL6A3, CLCA1, ANGPTL3, MME, F5, RAP1B, BSG, PTX3, TPI1, PRKCSH, C9, HGFAC, CALR, CAPZB, NCKAP1, NPM1, RPS27A, PRDX6, PON3, SERPINA7, CNDP1, KRT14, HLA-A, PDIA3, CD82, FCN2, EVA1B, ITGA5, RPLP2, CASS4, F7, DERA, MYO1C, PTPN6, TUBA4A, PDLIM1, ATRN, SRSF6, PPBP, FN1, ADAMTS13, HRG, ICAM2, CD14, GPX3, HP, SERPINA1, CAND1, G6PD, MYL6, TSPAN33, BDNF, PROZ, GLCE, IGLL1, UBR4, FCN3, FGFR1, PIP4K2A, SMOC1, SRI, LDHB, NID1, MMRN1, CD55, PECAM1, CHGB, GRB2, BCHE, CFHR2, F13A1, COL1A1, CTSA, FTH1, TGFB1, MYO1G, VTA1, PSMA2, SERPINF2, WASF2, ADH1B, CFD, CD63, BMP1, ANGPTL6, AFM, CD36, TREML1, PPIB, APOC3, YWHAZ, CNN2, CANX, CA1, ITIH2, TMC6, CA4, ANXA7, GNAI2, RAN, SRGN, RAB14, APOE, SRSF7, CSRP1, STXBP2, KRT9, C4BPB, BRK1, RPL7, CALU, ST13, EXTL2, SELP, RPL4, SLC29A1, FCER1G, TGFBI, FLNA, RAB27B, LOXL3, PZP, HSD11B1, EHD1, ALB, TJP2, FBN1, TUBB, ANP32B, TFPI, LYZ, C2, ANP32E, NID2, APOA4, YWHAQ, BCAM, QSOX2, COLEC10, TUBB4B, AMBP, APOA1, PPIA, GRN, C1RL, SAA1, CD5L, VCAN, LDHA, RBP4, TFRC, ITGA2, H1-5, FLOT1, SUSD1, VAMP3, PRDX1, RAB10, C5, PCMT1, B2M, ARPC4, ARPC3, GNPTG, GOLM1, SNAP23, APOC2, BIN2, STEAP3, SERPINA6, CFI, DCN, PSMA3, CFHR4, EPX, LAMP1, TGM2, UBE2N, ACTB, ATP2B4, TXN, ENG, AOC3, ITIH4, PRSS1, TSPAN9, SLC7A1, ADAM10, ATP7A, CFH, SDCBP, CD34, CNP, LGALS3BP, RELN, SYTL4, VASP, PTTG1IP, PSMA5, FBLN1, GNB1, TUBB1, APOA2, GP1BA, CFP, ACIN1, CPNE1, A2M, MFGE8, BST2, KRT10, CLU, CDC42, HLA-C, SAA4, ATP6V0D1, LBP, ADH1C, C1QC, RAB1B, UGP2, SERPIND1, VIM, CAP1, AGRN, PSMB7, PEBP1, DAAM1, HSPA8, EHD3, CDH5, NUCLEOLIN, HBB, CCT6A, CPB2, LCN2, NCK2, ANK1, TTYH3, ARSL, PDGFB, IGFBP1, S100A4, P4HB, S100A9, NDNF, SERPINA10, SLC4A1, IGFBP3, PFN1, CD9, VCL, RHOG, BANF1, PSAP, GDI1, OSTF1, PTPRA, CLDN5, RSU1, ITIH1, AZGP1, IGF2, GGT1, CRISP3, MPO, HP1BP3, C1QA, CES1, PROC, JAM3, GNAZ, COL6A2, ACTR3, KRT5, FGL2, SRSF1, PSMB1, SERPINA4, ICAM1, ITGAM, TF, GNG2, EPB42, PDCD6IP, LYN, EPB41, YWHAH, NHERF2, INF2, ACTN4, GSTP1, VNN2, APOC1, PKM, KALRN, CFB, APP, GDI2, UBASH3B, ST6GALNAC1, SVEP1, OLFM4, PRG4, PYGL, ANG, H1-10, WBP2, APOD, COL6A1, APOL1, BAIAP2, SRC, CPN2, ERMAP, ACE, ADH4, SULF2, ORM1, RETN, FCN1, ARPC1B, TSPAN2, FTL, PCBP1, RAC1, CORO1A, ITGA6, ANXA4, SPTBN1, RAB1A, LTF, FABP1, CD47, RDX, CD109, PTPRC, ANXA6, EZR, CD44, MTHFD1, C1R, GPLD1, COMP, ARF3, EPHX1, GAPDH, VWF, SLC44A2, MYO18A, KCTD12, APCS, GANAB, ATP6V0A1
Column: sj-xlsx-3-tab-10.1177_1759720X211006966.xlsx-trusted_protein-Gene_Symbol

Genes (48): PPBP, SPP2, CRP, AXL, H1-4, RPLP2, SLPI, F9, SRGN, TFPI, IGFBP1, COL18A1, SDC4, H1-0, ADH1C, ADH1B, SPP1, GAS6, H1-5, VCAN, AHSG, TPP2, PF4, ANP32A, HMGB2, ASPN, DCN, FABP1, BGN, NUCLEOLIN, SERPINA10, CHGB, PROZ, HSP90B1, CRISPLD2, S100A12, FGL1, F10, PRDX2, APP, EPX, PROC, CES1, MNDA, PF4V1, PPIB, HSD11B1, SAA1
Column: sj-xlsx-3-tab-10.1177_1759720X211006966.xlsx-DEPs-Gene_Symbol

Genes (18): HMGB2, S100A12, IGFBP1, CRP, SPP1, GAS6, SAA1, AHSG, PF4, SDC4, PROC, HSP90B1, ASPN, PF4V1, BGN, APP, DCN, SPP2
Column: sj-xlsx-3-tab-10.1177_1759720X211006966.xlsx-BONE_METABOLISM-Gene_Symbol; sj-xlsx-3-tab-10.1177_1759720X211006966.xlsx-BONE_METABOLISM-Gene_Symbol_1

Paper: PMC8053764
